Paper: PMC10022502
Gene lists read by software from the paper's tables and supplementary files (Rummagene). Names were converted to human gene symbols, whatever the organism studied; row order is not kept.

Column: peerj-11-14992-s002.xlsx-Planilha1-Station
Caption: Raw data of sedimentary variablesRaw data (per sampled station) of sedimentary variables obtained from sediment samples from the Rio Doce estuary 2017 and 2018 assessments  Click here for additional data file
Genes (7): CD82 CDK2AP1 CRYBG1 RECK ST13 ST14 ST18

Column: peerj-11-14992-s004.docx-0-Sample_Name
Caption: of 162,330 sequences from the eDNA metabarcoding of Rio Doce estuarine sediments in 2018 (**Table S2**)  Sampling stations and number of sequencesLatitude, Longitude, salinity, and number of sequences (after filtering) identified as meiofaunal metazoans in each sampled station in the 2018 assessment in the Rio Doce estuary  Click here for additional data file
Genes (6): CD82 CDK2AP1 CRYBG1 RECK ST14 ST18
